Paper: PMC7005353
Source: Rummagene, which extracts columns of genes from supplementary tables. Genes are given as human symbols even where the study used another organism, and not in the table's order.

Column: jos-2019-02236.nxml--Molecule
Caption: of IL-10 and upregulation of surface phenotype markers arginase-1 (Arg-1), CD206, Ym-1, and CD36 (**Table 2**)  M2 microglia functionsIL-4IL-10TGF-βYm-1Arg1FIZZ1CD36CD163CD206PPAR-γSTAT6SOCS3
Genes (8): CD163, CD36, IL10, IL4, MRC1, RETNLB, SOCS3, STAT6
